Paper: PMC11005811
Source: Rummagene, which extracts columns of genes from supplementary tables. Genes are given as human symbols even where the study used another organism, and not in the table's order.

Column: KGMI_A_2337269_SM5978.docx-5-Parameter
Genes (5): CCL2, CRP, CSTA, IL10, IL6
